Gene lists read by software from the paper's tables and supplementary files (Rummagene). Names were converted to human gene symbols, whatever the organism studied; row order is not kept.

Genes (8): AGO2 GAPDH PEBP1 RING1 SMARCA1 TRIP12 UBE3C YTHDF2
Column: 12943_2022_1607_MOESM10_ESM.docx-0-Antibodies
Caption: Additional file 10: Supplemental Table 6

Paper: PMC9284792
